Paper: PMC2262071
Source: Rummagene, which extracts columns of genes from supplementary tables. Genes are given as human symbols even where the study used another organism, and not in the table's order.

Column: 1471-2164-9-69.nxml--Symbol
Caption: maps for each identified GO entities were generated based on the microarray results of 5**3**  Expression values of genes that constitute the collagen catabolism (GO:0030574) and positive regulation of chemotaxis (GO:0050921) processes in OTSCCMMP1MMP2MMP3MMP7MMP8MMP9MMP10MMP11MMP13MMP16MMP19PEPDPRSS2KLK6PRTN3ADAMTS3ADAMTS2MMP26SLIT2AZU1IL8SPP1VEGFSCG2
Genes (34): ABCA8, ADH1B, CEACAM7, CFD, CLCA4, CLU, COL1A2, CRISP3, CRNN, CXCL1, CXCL8, CYP3A5, GREM1, HPGD, IFI44, IFI6, INHBA, ISG15, KRT17, KRT4, LAMC2, MAL, MMP1, MMP10, MMP12, MMP3, MMP9, PLAU, PPP1R3C, PTHLH, RHCG, SCEL, SPINK5, TGM3

Column: 1471-2164-9-69.nxml--Gene_Symbol
Genes (24): ADAMTS2, ADAMTS3, AZU1, CXCL8, KLK6, MMP1, MMP10, MMP11, MMP13, MMP16, MMP19, MMP2, MMP26, MMP3, MMP7, MMP8, MMP9, PEPD, PRSS2, PRTN3, SCG2, SLIT2, SPP1, VEGFA

Column: 1471-2164-9-69-S2.doc-0-Gene_Symbol
Caption: Genome-wide gene expression profiles were obtained on 53 OTSCC samples and **2**  Additional file 2Supplement Table S2: Down-regulated transcripts in OTSCC. The table showing the complete list of the down-regulated transcripts in OTSCC (p value < 0.01; fold increase < 0.5)  Click here for file
Genes (141): ABCA8, ACACB, ACKR1, ACP3, ADH1B, ADH7, ADIPOQ, ADIRF, ALDH3A1, ALDH3A2, ALOX12, ARK2N, ATP1A2, ATP6V0A4, BLNK, C1orf116, CA3, CAPN3, CCNG1, CD1C, CD24, CEACAM1, CEACAM5, CEACAM7, CES2, CFD, CHPT1, CHRDL1, CILP, CLCA4, CLEC3B, CLU, COL14A1, COX7A1, CRCT1, CRISP3, CRNN, CRYBG2, CSTB, CXCL12, CYP2C18, CYP2E1, CYP3A5, CYP4B1, DEPTOR, DNASE1L3, DPT, DUOX1, DUSP5, ECHDC2, ECM1, EMP1, ENO3, EPS8L1, ESPL1, FAM107A, FLG, FMO2, FRZB, GALNT12, GPD1L, GPX3, HLF, HPGD, HSPB8, ID4, IGFBP5, IL1RN, IL36A, ITM2A, JAM2, KAT2B, KLK13, KRT13, KRT15, KRT36, KRT4, KRT76, KRT8, KRT84, LDB3, LEPR, LPIN1, MAL, MALL, MAOB, MEIS1, MGLL, MGST2, MXD1, MYH11, MYH7, NEBL, NMU, NUCB2, PDCD4, PEG3, PLAGL1, PLN, PPL, PPP1R1A, PPP1R3C, PRSS3, PTK6, PTN, RAB11FIP1, RCAN2, RHCG, RRAGD, S100A14, SASH1, SCEL, SCNN1A, SELENBP1, SERPINB1, SFRP1, SH3GL3, SLURP1, SPARCL1, SPINK5, SPRR3, SRPX, TF, TGFBR3, TGM1, TGM3, TJP1, TMOD1, TMPRSS11D, TMPRSS11E, TMT1A, TNS1, TNXB, TTC9, TYRP1, UBL3, UGT1A4, UGT1A6, UPK1A, VAV3, ZNF185
